Paper: PMC5860696
Source: Rummagene, which extracts columns of genes from supplementary tables. Genes are given as human symbols even where the study used another organism, and not in the table's order.

Column: pbio.2001959.s003.xlsx-Fig_S2A-Unnamed_0
Caption: p < 0.01; *** = p < 0.005. Underlying data can be found in **S1 Data**  Supporting data.(XLSX)  Click here for additional data file
Genes (11): SOX2 NOTCH1 SNAP25 PKD2L1 NOTCH3 LGR5 TAS1R3 PLCB2 KCNQ1 BMI1 SHH
